Paper: PMC11398063
Source: Rummagene, which extracts columns of genes from supplementary tables. Genes are given as human symbols even where the study used another organism, and not in the table's order.

Column: sensors-24-05534.nxml-Table_A6-Parameter
Genes (7): KRT4, KRT5, KRT1, KRT7, KRT3, KRT10, KRT9
